Paper: PMC3352121
Gene lists read by software from the paper's tables and supplementary files (Rummagene). Names were converted to human gene symbols, whatever the organism studied; row order is not kept.

Column: 1750-1172-7-8.nxml--Gene_name
Caption: and x-linked cCSNB, the disease associated mutations remain to be elucidated or validated (Table **6**)  Patients with unsolved genotype and unlikely disease causing mutationsABCA4CFHRP1L1CUBNGUCY2DTRPM1PROM1DSCAML1TBC1D24TMEM67IMPG2PKD2L1DFNB31EYSRPGRIP1
Genes (77): DOHH ARL13B PIAS3 ZDHHC2 GPR152 COL4A4 SLC16A8 INSL5 NEUROD1 CAMK2D SV2B ADCY1 RGS20 RXRG TRPC1 PFKFB2 WDR31 PPEF2 THRB GJA9 BSG MAB21L1 PLEKHA1 TMEM216 DSCAML1 CERS4 VSX2 SLC17A7 WDR17 CLCN7 RCVRN STAM2 GNGT1 GNAZ NXNL2 ANKRD33 PKD2L1 BMP7 MYOC OPTN LRP2 KCNB1 CCN4 MPP4 RNF144B HCN1 OPN1MW2 RAB8A IMPG1 COL4A3 VSX1 RORB NOS2 FIZ1 SGIP1 KCTD7 TMEM67 CCDC28B STK35 TBC1D24 MAP2 MAS1 UHMK1 COL4A5 H1-2 STX3 XIAP LRIT2 MAST2 NDUFA12 ANXA2 RABGEF1 HEATR5A CYP1B1 ESRRB NXNL1 CUBN

Column: 1750-1172-7-8.nxml--Gene
Genes (15): TRPM1 ABCA4 RPGRIP1 CUBN TMEM67 GUCY2D RP1L1 TBC1D24 PROM1 PKD2L1 WHRN CFH IMPG2 DSCAML1 EYS
